Paper: PMC5788620
Source: Rummagene, which extracts columns of genes from supplementary tables. Genes are given as human symbols even where the study used another organism, and not in the table's order.

Column: oncotarget-09-2050.nxml--Gene; oncotarget-09-2050-s002.xlsx-Sheet1-Unnamed_4
Caption: Figure 1; tier-1 lesions included known disease-prone sequence alterations/mutations (OMIM [19]/Rockefeller Fanconi mutation database [**2**)  Variant distribution among different patient population, compared with general, healthy population (ExAC)BRCA2BRIP1FANCAFANCBFANCCFANCD2FANCEFANCFFANCGFANCIFANCLFANCMPALB2RAD51CFA_combinedDKC1NOP10POT1TERTTERCTINF2TELO_combined
Genes (19): BRCA2, BRIP1, DKC1, FANCA, FANCB, FANCC, FANCD2, FANCE, FANCF, FANCG, FANCI, FANCL, FANCM, NOP10, PALB2, POT1, RAD51C, TERT, TINF2

Column: oncotarget-09-2050-s003.xlsx-Sheet1-Unnamed_5
Caption: 2 splicing variants (RAD51C and FANCA) and one stop gain variant (FANCC) (Figure 1, **Supplementary Table 2**)
Genes (11): BRCA2, FANCA, FANCB, FANCC, FANCE, FANCG, FANCI, FANCL, FANCM, RAD51C, TERT
